Gene lists read by software from the paper's tables and supplementary files (Rummagene). Names were converted to human gene symbols, whatever the organism studied; row order is not kept.

Genes (5): RNF43, CCL4, ADGRG1, TNFRSF4, CSF2
Column: 41591_2025_4043_MOESM1_ESM.pdf-8-Unnamed_0

Genes (5): CCL3, ADGRG1, E2F2, CCL4, CCR5
Column: 41591_2025_4043_MOESM1_ESM.pdf-8-Unnamed_2

Genes (20): CCL4L2, NCR3, CXCR6, CCL3, CCR5, LTB, GZMB, IL7R, CCL4, CX3CR1, CCL5, GPR68, CSF2, TNFRSF4, CD52, IL32, CTSW, FUT7, TSPAN18, RNASE6
Column: 41591_2025_4043_MOESM1_ESM.pdf-10-Unnamed_4

Genes (8): TRIB3, PSAT1, SLC3A2, CHAC1, DDIT3, RGS16, PHGDH, SLC7A11
Column: 41591_2025_4043_MOESM1_ESM.pdf-11-Unnamed_4

Genes (12): CLDN3, MAGEA2B, BIRC5, PRAME, MSLN, CLDN1, CTAG1B, MAGEA3, WT1, MAGEC1, SSX2, AFP
Column: 41591_2025_4043_MOESM3_ESM.pdf-6-Unnamed_0

Paper: PMC12823433
